Paper: PMC8991983
Gene lists read by software from the paper's tables and supplementary files (Rummagene). Names were converted to human gene symbols, whatever the organism studied; row order is not kept.

Column: 12864_2022_8483_MOESM2_ESM.xlsx-hypothalamus-Supplementary_table2_DEGs_identified_in_hypothalamus_between_HEP_and_LEP
Caption: shown in (Figure S1). A total of 164.37 Gb clean bases were obtained from **2**  Additional file 2: Table S2. DEGs identified in hypothalamus, pituitary, ovary stroma, and F5 follicle membrane between HEP and LEP
Genes (331): C7 GLI2 PTGFR PPARG SOCS2 CCDC3 WFIKKN2 HES1 SRL SERPINF2 TTC34 TENT5A EPHX2 HSD11B1 KCNV2 LUM CLSPN SLC16A5 FOS HOOK1 GLIS3 GALNT6 GEN1 ATP8B1 SYT12 SLX4IP MAF VCL CELSR1 SLC16A9 VXN IYD DMRTA2 GPR83 SEBOX GFRAL LRRC63 TWF1 CIB1 LAMA5 MOXD1 NPNT COL4A3 ST6GALNAC1 IL17RA EMCN RGS4 TSPAN12 FBXO47 CARMIL1 KCNH6 ITGA4 APOLD1 ITGB4 CLUL1 CHRNA5 RFX6 LRIT1 NCOA3 KCNE1 TFPI MOCOS CEP126 EAF2 RPH3AL VIL1 GPR141 CCDC14 SLC9A9 SLC35D2 LRRC32 RNF24 TMEM207 OSBPL8 NAALADL2 MPZL3 POU4F1 MINDY4B SWT1 CERKL INTU LMCD1 COL4A5 BCL2A1 TBXT LRIT2 CD3E WNT9A NQO2 CYYR1 VILL NOS2 RREB1 GRP MYOCD ROR2 EN1 HHIPL2 DMAC2L SACK1H FANCC GOLIM4 ADAMTS15 GLI3 IRAK2 LRRC23 SLC23A1 ANXA11 RERGL CCDC125 LHX9 SACK1B APRT NR4A3 MRAP2 FOXP2 TSPAN15 LRRK2 SLC16A10 RAB20 PRKD1 SYNPO2L NPC2 CFAP206 KANSL1L G6PC1 SLC28A1 FOXL2 SH3TC2 RBM24 TTC24 BARD1 NKX2-8 FUT7 C1QTNF4 ADGRD2 PERM1 AFAP1 CGAS PAX9 RBM47 PRKCQ KLF4 SMIM32 HELB CCDC88C HMGA2 LRRC3C TMEM117 VWA5B2 KLHL22 VEGFC AQP11 GABRA6 VRK2 FGF5 SLC2A2 TMSB15B CMTM7 IL12RB1 CASP7 TM4SF19 GJD4 TENT5D FABP6 CXADR SLC13A2 C1QTNF3 TCIM ABCB5 MYO1C OVOL2 STRA6 DACH2 ELP4 OTOG TTC16 KAZALD1 SMC4 AOX1 PROCR CD2AP PLVAP GATA2 MOS NMNAT3 GJA5 SLC26A9 TICAM1 ELF1 JAKMIP1 GPD1 ANKEF1 PAK1 LAMP5 SFT2D2 MARCO HS3ST1 NR4A1 NMB UPK3A ARHGEF16 SRXN1 STK31 AADAC OTOF RHPN2 RELL1 NRF1 VAX1 MMRN2 GJB7 FRAS1 TMEM139 MYLK SIX3 GUCA1A CRTAP CALML4 VIPR1 LPAR3 RNF128 PAWR NPR3 COL13A1 RET HHLA2 MUC16 BTG1 MACC1 EXPH5 ARL9 KDF1 SLC6A4 SAMSN1 LRRC56 TOB1 PER3 FBN3 GASK1B PLEKHH1 BAZ1A SP9 EGR1 DZIP1L CDK15 CDKN1C PLBD1 INSM1 PRIMPOL PGGHG KIAA1217 RBPMS RHEX SPON2 TRIM59 MTRF1 CD24 DUSP1 CSF1 CLDN11 CPM ARX EPS8L2 DMRT3 CNTLN RAB19 EVA1A HHIP KLHL40 PTGER4 IL6R IGF2BP2 EVPL TFAP2D EGFR DACH1 SYCP1 ACYP1 PRAG1 QRFP ECM1 TECR CPLX2 SALL1 DNAH8 CENPE CPED1 COL4A6 KNG1 TMEM123 DCHS2 NFATC2 SPAG17 CGNL1 CLDN10 KIF15 SYNE2 CLRN2 PDE6B TBX20 RSAD1 DAP PRR15 WDR27 VDR LHX8 PTGDR ATP6V1C2 NMS SALL4 FOXD1 CLDN1 ARHGEF28 CCKAR MAGT1 PMM1 HMCN2 CHRNA2 TAFA4 TMPRSS7 GNB3 KLHDC7A CENPL GPR160 DMRT2 SEMA3A SLC38A4 MEST IDO2 MID1

Column: 12864_2022_8483_MOESM2_ESM.xlsx-pituitary-Supplementary_table2_DEGs_identified_in_pituitary_between_HEP_and_LEP
Genes (511): NRIP3 ZNF488 NHS JPH3 GRM5 TNFRSF11B TEX55 MDGA1 TCF15 FBXO16 LZTS1 CIITA MKX MAP6 CPNE4 DPYSL5 TMEM132E PRSS23 NLGN1 MBP HS3ST4 CLCA4 ACTA2 GPC3 SV2A UBXN11 SNTG1 EPHX4 NIM1K CBARP KCNJ5 VXN NKAIN4 AHNAK2 CNTN1 RFLNB KIF2C KIF5C LSP1 DNAJB5 PAQR8 DKK1 KLHL4 SYT13 LIPG DNAJA1 TMEM243 ARHGEF9 RPRM CRACR2B DRC3 MC5R DUSP26 ADRA2B GAS2L2 ST8SIA6 FRMPD3 ARNT2 GRK5 ID3 UMODL1 SOX10 CACNA2D3 LTK PLCB4 CALCB AMIGO1 ANK2 GOT1 HDC TMPRSS3 SLC1A4 S1PR1 KCNE5 FSCN1 ADAM12 PPP1R9A TMEM278 EPB41L3 AGXT2 DBN1 GRM7 REELD1 VSTM4 PRR18 UNC5C HTR1D SLC17A8 CRIP2 NKX6-2 PDE1A UNC5D SGCG CRH PRKAG3 EPHA6 PTPRZ1 RNF144A CNGA2 MTNR1B PCDH10 SOX21 MYO3B ATP1B1 CEND1 ZDHHC22 KCNK15 KCNJ15 HYLS1 GRP ST6GALNAC2 GDF10 GPR143 KIF6 C1QL3 TM4SF18 PACSIN1 LHX1 GAD2 NGFR MAP1A FDFT1 ESX1 SLC25A48 SORCS2 TMEM178B FBXO41 SHISA6 IGFBP2 SLIT2 SH3RF2 MAP2 TMEM121 PRTG WNT9A TMEM79 CDH22 STMND1 NDUFS5 TMEM130 PCDH7 CATIP ATP6V1E1 CDKN1C WNT11 CAVIN4 PPEF2 CELF5 CIDEC QRFPR SV2C RAMP2 NSG2 KIF1A PAX3 OLFM2 HS3ST3B1 GPR158 ADGRL3 DLX3 NOXRED1 CA12 SALL3 KIRREL3 LSAMP SOX11 RPS6KA2 KIF17 CARMIL2 LINGO2 OTOF NECAB1 TRPS1 THSD7B BRINP2 ABCG2 SH3GL2 ADCY3 IL17D LRP2 SLC35F1 KCNC2 SLC1A3 HTR2A FUT9 SCN2B CFAP206 CBLIF HMGCLL1 HTR1B GPR176 PAMR1 PPP1R1C PLIN2 NCAM1 BORCS6 POU6F2 CSMD3 LAMP3 SYNPR ASS1 QKI NSF CRLF2 FGF16 VWA5B1 EVL HOMER1 TBX1 SLC45A3 ARPP21 SLC24A4 IQGAP3 CRLF1 ADAMTSL3 DEPDC1B SERTM1 FXYD6 PTPRU SLITRK5 DHRS12 RTN4IP1 MYOT PLXNA2 CCDC170 NRIP2 CD96 DUSP4 KLB CKB JAM2 SHH XKR4 KIF3C PACRG BRINP1 BMP2 ANKFN1 DPP6 GFRA4 DCLK2 MZB1 SCNN1A TMEM179 PTGS1 C1QTNF2 SDCBP2 FZD3 DCLK1 AMZ1 LRRC7 LYPD6 SLITRK1 SHISA2 FJX1 QRSL1 ERICH3 PIGR AMBP PLEKHA6 RASL10B TCERG1L KCNK13 TRAF3 TTC9 ETNK2 PLPP4 LHX6 CWH43 PLCD4 B3GAT2 CRHR2 IGSF11 NKAIN1 SYT12 GABRA6 BAG3 FGF14 SEMA5A CACNB1 GBX2 MOGAT1 ARHGAP10 CHN2 SEMA4B DCX PKIA CACNG4 AGTR1 ADAMTS2 HMCN2 HSD11B2 HSF5 PDE8B RBP3 ENC1 VSIG10 PCSK2 CROCC HSPA2 TRPA1 CDH12 RASA3 MEGF6 PIM3 BBIP1 HSPH1 KIAA1549L NRG3 SHC3 NRN1 VWA3A YWHAH CA10 SDK2 KCNS3 CALB2 CDHR4 AGMAT ARMH4 RIMS4 RERG ABAT TGM4 CCDC28A CA8 SLC4A3 LINGO1 STYK1 TMPRSS6 BEGAIN TTC24 MMP28 CHRM3 GFRA2 MTURN PTPRQ MAD2L1 DOK6 TBX18 SYNGR3 GABBR2 PRKG2 NTN4 CXCR4 CLDN19 IGFBP4 DIO2 ITGB1BP2 PRR7 MAP4 ESYT3 OTOP1 VIPR2 CD99L2 GRIK1 CABCOCO1 SLCO5A1 GABRB1 TMEM132B CLDN11 PITPNC1 MAPRE3 KLF11 PTCHD1 LRP1B RNF157 LAMP5 KCTD19 THBS1 SLC6A14 GPM6A NTNG1 KCNK10 INSYN1 HEYL CDH8 NKD1 ATP13A5 SEBOX ASIC1 RIMS1 PLD5 POU3F4 DYTN C1QL1 SLC10A1 CTNND2 CTXN1 NSG1 PPP1R36 ANKRD55 CIT TMEM121B COL4A6 SPMIP7 METRN CRYAB LRRC75B PPM1E GDPGP1 ADAM22 MPPED1 SPIRE2 CHRNA7 SEMA6B DEUP1 APBA1 GJC2 CACNG3 SPARC PLA2G3 ZNF804B VIL1 CADM2 HSPA8 SLC26A6 GIP HTR1E SOX8 RNF208 EDN2 ECE2 SOCS3 ANKS1B NIPAL4 PAK6 TUBB4B CD24 CPZ SMOC2 CBLN2 NECAB2 SLC8A1 GUCA1B PTPRO STMN2 B4GALT6 KLHL1 STARD10 PKIB NRXN1 TAT PRKCE CRABP1 KCNT1 TMEFF1 TMEM163 POSTN SYNDIG1L CCDC9B RIMKLB HRH3 MINAR1 PSCA KANK3 SLC7A3 FCHSD2 TMCC3 ENTPD2 LAMA4 SLC28A1 KCNAB1 HTR1F KCNK2 TOX2 ASTN1 IL33R NGEF CHRM2 GALNT16 TTC6 ELF3 TLR3 GDAP1L1 PRSS35 RTN4R INSL5 RYR2 COG2 VAX1 MYL9 CCDC78 BICD1 PTPRM GPD1 B3GNT4 ACOT7 ADGRD2 GLP1R SNAP25 CASKIN1 SULF2 TAFA2 CHORDC1 DRC11 MASP1 HSP90AA1 SLC2A9 TEKT1 MCF2L2 TAFA1 GM2A TMC3 LAMA1 MTUS2 ALCAM EPHB6 ZNF521 GALNT14 GABRG2

Column: 12864_2022_8483_MOESM2_ESM.xlsx-F5_follicle-Supplementary_table2_DEGs_identified_in_F5_follicle_membrane_between_HEP_and_LEP
Genes (93): AMIGO2 PRSS35 SPDYA BAG3 CD164L2 LGR5 LRP2 PCDH8 IGF2BP1 DLGAP1 ZFAND2A FKBP14 ADM THSD7B ATP4B TRIM67 SYT16 HSPA2 MYMK CNIH3 CNTNAP1 RCN1 SLC7A11 PRKG2 MYOZ2 ATP13A5 TRPM2 TMSB15B MRAP2 ATP5IF1 NDUFB6 NCAM2 TDO2 STAR OTOS AREG NOXRED1 NIPAL2 NSG2 EMILIN3 MOCOS CPNE5 ADGRG3 SRXN1 COL20A1 TAGLN3 OPRM1 GADL1 GABRG3 CFAP74 VWA5B2 SNORC VIL1 KCNF1 FNDC5 JAKMIP3 MGP SOST MEOX1 CCR9 ARC SYTL5 ARL11 GTF2A1L ATP10B RGS16 TECTB MCF2 DND1 TGM4 HSPB8 ALKAL2 GAD2 DNAH14 MYL3 ESRP2 TNFRSF6B ITPRID1 AJAP1 HERPUD1 ODF2L NDNF SH2D4B LMNTD1 SSTR1 NR3C2 OTUD1 SHLD1 B3GAT1 NRG2 DNAJA4 TMEM59L ALDH1A3
